Paper: PMC10806268 (part 12 of 167)
Source: Rummagene, which extracts columns of genes from supplementary tables. Genes are given as human symbols even where the study used another organism, and not in the table's order.

Column: mmc5.xlsx-h_all_v2022_1_Hs_symbols-Unnamed_74
Genes (2257): AASDHPPT, ABCA12, ABCA2, ABCA4, ABCA6, ABCC1, ABCC2, ABCC3, ABCD1, ABHD17B, ABHD5, ABR, ABRAXAS1, ACAA1, ACACA, ACAT1, ACE, ACE2, ACER2, ACER3, ACKR5, ACLY, ACOX1, ACP6, ACSL5, ACSM1, ACSM3, ACTL6B, ACTN1, ACTN2, ACTN3, ACTN4, ACVR1B, ACVR1C, ADAM17, ADAMTS3, ADAMTS7, ADCY1, ADCY10, ADCY2, ADCYAP1, ADCYAP1R1, ADGRG5, ADGRL1, ADGRV1, ADIPOQ, ADISSP, ADORA1, ADPRHL1, ADRA1A, ADRA2A, ADRA2B, ADRB3, ADTRP, AFAP1, AFF3, AFG3L2, AGAP2, AGER, AGMO, AGO3, AGRP, AGTPBP1, AHCTF1, AHCY, AHCYL2, AHSG, AIF1, AIM2, AJAP1, AK3, AKAP11, AKAP5, AKAP6, AKIRIN1, AKR1C1, AKT1, AKT2, ALDH4A1, ALMS1, ALOX12B, ALOX5, ALPP, ALX3, AMIGO2, AMPH, ANAPC11, ANAPC16, ANAPC5, ANAPC7, ANG, ANGEL2, ANGPT2, ANK3, ANKH, ANKRD17, ANKRD6, ANO1, ANO10, ANO8, ANXA1, ANXA2, ANXA9, AOC2, AP2M1, AP2S1, AP3B1, AP3D1, APBA1, APC, APC2, APLN, APLNR, APOA2, APOA4, APOB, APOC2, APOE, APP, AQP1, AQP3, AQP4, ARCN1, ARF1, ARF4, ARFGAP3, ARFIP2, ARG1, ARHGAP22, ARHGAP28, ARHGAP6, ARHGDIA, ARHGEF11, ARHGEF15, ARHGEF16, ARHGEF19, ARHGEF25, ARHGEF33, ARID2, ARID5A, ARL3, ARL6IP5, ARMC9, ARNT, ARPC1A, ARPP19, ARTN, ASB2, ASCC3, ASH1L, ASIP, ASPM, ATF7IP2, ATG14, ATG3, ATG5, ATG9B, ATOH1, ATP13A1, ATP1A1, ATP1B3, ATP2A1, ATP2A2, ATP4B, ATP5F1A, ATP5F1C, ATP5MK, ATP5PF, ATP6V0A2, ATP6V0D2, ATP6V1B1, ATP6V1H, ATP7A, ATP7B, ATP8A2, ATR, ATXN3, AXL, B2M, B3GAT1, B4GALT1, B4GALT2, B9D2, BAD, BAG6, BAIAP2, BAK1, BAMBI, BARD1, BATF, BAX, BAZ1A, BBIP1, BCAN, BCAR1, BCAS3, BCL10, BCL2, BCL6, BCLAF1, BCO1, BCR, BCS1L, BDKRB2, BDNF, BDP1, BEST2, BGLAP, BIRC2, BIRC3, BLOC1S6, BLTP3A, BMF, BMP4, BMP7, BMPR1A, BNIP3, BOD1L1, BOLL, BOP1, BORCS7, BPIFB1, BRAF, BRCA1, BRD4, BRD7, BRF1, BRIP1, BRK1, BRPF3, BTRC, C1GALT1C1, C1QA, C2CD3, C5, CA4, CAB39, CACNA1G, CACNA1I, CACNB2, CACNB3, CACNG2, CACNG5, CACNG7, CACTIN, CACUL1, CAD, CALB1, CALM2, CALR, CAMK1D, CAMK2B, CAMK2D, CAMK2G, CAPG, CAPN11, CAPN3, CAPRIN1, CARD16, CARD9, CARMIL1, CARMIL2, CASC3, CASP10, CASP14, CASP3, CASP8AP2, CASP9, CASQ2, CATSPER1, CAV1, CAV2, CAV3, CCAR2, CCDC24, CCL11, CCL15, CCL17, CCL19, CCL24, CCL27, CCL3, CCL3L3, CCL4, CCL5, CCN2, CCNC, CCND2, CCNH, CCNL1, CCP110, CCR2, CD151, CD160, CD177, CD2, CD226, CD248, CD274, CD300A, CD300LG, CD36, CD38, CD3E, CD3G, CD4, CD40LG, CD44, CD81, CD82, CD86, CD9, CDC14B, CDC37, CDC42, CDC73, CDCA5, CDCA7, CDH13, CDH23, CDH26, CDH6, CDK4, CDK5RAP2, CDK5RAP3, CDK7, CDT1, CEACAM1, CEACAM5, CEBPB, CEBPD, CEBPE, CENPE, CENPF, CENPV, CENPX, CEP120, CEP55, CEP89, CETN1, CFAP20, CFL1, CFLAR, CHD8, CHEK2, CHFR, CHL1, CHMP2B, CHMP6, CHN1, CHRDL1, CHRM4, CHRNA3, CHRNA4, CHRNA6, CHRNA7, CHRNA9, CHRNB3, CHST9, CHTF8, CIB1, CISH, CITED1, CKAP5, CLCA4, CLCN6, CLCN7, CLDN12, CLDN18, CLDN19, CLDN3, CLDN6, CLEC7A, CLGN, CLIC2, CLIP3, CLN3, CLOCK, CLPX, CLRN1, CLU, CMTM2, CNGA3, CNGB1, CNKSR2, CNKSR3, CNMD, CNN2, CNR1, CNR2, CNTF, CNTN1, CNTN4, COL11A1, COL15A1, COL17A1, COL27A1, COL3A1, COL4A2, COL4A4, COL4A6, COL6A5, COL8A1, COL8A2, COLEC10, COMMD7, COMMD9, COMP, COPB1, COPG1, COPG2, COPS8, COPZ1, CORIN, CORO1A, CORT, COX6A2, COX6B1, COX7C, COX8A, CPB1, CPNE2, CPNE9, CPS1, CPSF2, CPT1C, CPT2, CR1, CRB1, CREB3, CREB3L1, CREBZF, CRHBP, CRHR2, CRMP1, CRP, CRTAM, CRY1, CRYAB, CRYBB1, CRYM, CSF1, CSF2, CSF3, CSNK1A1, CSNK1D, CSNK1E, CSNK2A2, CSNK2B, CST9L, CSTB, CTBP2, CTLA4, CTNNA3, CTNNB1, CTNNBIP1, CTNS, CTR9, CTSB, CTSD, CTSG, CTSL, CTTN, CUL9, CX3CR1, CXADR, CXCL1, CXCL12, CXCL9, CYBA, CYFIP1, CYFIP2, CYLD, CYP26B1, CYP2J2, CYP2R1, CYP3A4, CYP3A5, CYP46A1, CYP4A11, CYP4F22, CYP51A1, DAB1, DAB2IP, DACT3, DAG1, DAGLA, DALRD3, DAP3, DAPK1, DAXX, DAZ3, DBN1, DBNL, DBR1, DCD, DCDC2, DCLK2, DCTN1, DCTPP1, DDAH1, DDX11, DDX21, DDX3X, DDX42, DDX49, DDX5, DDX6, DEAF1, DECR1, DEFB1, DEFB106A, DEFB118, DERL1, DFFA, DGAT1, DGKB, DGKG, DGKQ, DHCR24, DHRS1, DHX36, DHX9, DIO3, DIP2A, DIS3L2, DLC1, DLD, DLG3, DLL1, DLST, DLX5, DMAP1, DMPK, DMRTA1, DNAAF4, DNAH14, DNAI1, DNAJA1, DNAJA4, DNAJB1, DNAJB2, DNAJC19, DNM1, DNM2, DNMT3A, DOCK11, DOCK5, DOCK7, DPM3, DPP4, DPP6, DPY19L3, DPYSL3, DRAP1, DRD1, DRD2, DSCAM, DSG2, DST, DTX3L, DUOX2, DUSP10, DUSP12, DUSP4, DUSP6, DVL1, DYNC1I1, DYNLL1, E2F2, EBF2, ECD, ECE1, EDA, EDN1, EDNRA, EFCAB9, EFHC2, EFNA2, EFNA5, EFNB3, EFR3A, EGFR, EGLN1, EGR3, EHD1, EHD3, EHHADH, EHMT2, EID3, EIF3H, EIF3J, EIF4A3, EIF4EBP1, ELANE, ELOVL1, ELOVL2, ELP6, EMILIN1, EMP3, EN2, ENDOG, ENDOU, ENG, ENO4, ENPP3, EOMES, EP300, EPC2, EPHA2, EPHA4, EPHA7, EPHB1, EPHB2, EPHB3, EPO, EPS15, ERBB2, ERBB3, ERC2, ERCC1, ERCC2, ERCC3, ERCC4, ERCC6, ERGIC1, ERLIN1, ERN1, ERP29, ESAM, ESRRB, ESRRG, EVC, EVI5, EVL, EXO1, EXOC3, EXOSC6, EXOSC9, EXT1, EXTL2, EZH1, EZH2, F11, F11R, F13A1, F2R, F2RL1, FA2H, FABP1, FABP5, FADS1, FAM107A, FAM168B, FAM9B, FARS2, FAS, FASLG, FAT1, FBXL13, FBXL2, FBXL22, FBXO32, FBXO4, FBXO7, FBXW11, FBXW4, FCGR1A, FCN1, FCN3, FER, FERD3L, FERMT2, FFAR1, FFAR2, FGD2, FGF10, FGF11, FGF12, FGF13, FGF16, FGF18, FGF19, FGF2, FGF23, FGF8, FGF9, FGFR3, FGR, FIS1, FKBP1A, FLCN, FLNB, FLOT2, FLT4, FLVCR1, FMN1, FMN2, FMO4, FMR1, FNIP2, FOLR1, FOS, FOXA2, FOXC1, FOXD1, FOXF1, FOXJ1, FOXJ2, FOXN1, FOXO1, FOXO3, FOXP1, FPR3, FRAT1, FREM2, FTCDNL1, FUCA1, FUNDC1, FUS, FUT2, FXN, FYN, FYTTD1, FZD1, FZD6, GAA, GABARAP, GABRA4, GABRR3, GADD45A, GADD45B, GALC, GALE, GALNT1, GALNT16, GALNT5, GALR2, GALR3, GAPDH, GAPDHS, GATA1, GATA2, GATA4, GATA6, GBA1, GBP4, GCAT, GCG, GCLC, GCLM, GDF5, GDF9, GDI1, GDI2, GDPD4, GET3, GET4, GFAP, GFER, GHR, GHRH, GHRHR, GINS2, GIP, GIPC1, GIT1, GJA4, GJB4, GJC2, GK, GLDC, GLE1, GLI3, GLMN, GLP1R, GLRA1, GLRB, GLRX, GLUL, GM2A, GMDS, GMFG, GML, GNA12, GNA13, GNAI2, GNB1, GNB3, GNG11, GNG12, GNG2, GNG3, GNG5, GNGT2, GNMT, GNPTG, GOLGA2, GOLGA4, GOLGA6C, GOLM1, GOPC, GP1BA, GP1BB, GPAT4, GPATCH3, GPC1, GPC4, GPD1L, GPD2, GPER1, GPI, GPLD1, GPR27, GPR78, GPR84, GPRC5A, GPRC5C, GPS2, GRAMD1B, GRAP2, GRIA4, GRIK2, GRIK5, GRIN1, GRIN2A, GRIN2B, GRK1, GRM5, GRN, GRXCR2, GSK3B, GSTA1, GSTM2, GSTM3, GSTP1, GTF2A2, GTF2F1, GTF2H2C_2, GTF2H4, GUCY1A1, GUCY2C, GUCY2F, GYS2, GZMB, GZMM, H1-8, H2AB1, H2AC17, H2AC18, H2AC19, H2AC20, H2BC10, H2BC12, H2BC12L, H2BC13, H2BC3, H2BC7, H2BC8, H2BC9, H3-3A, H3C1, H3C11, H3C14, H3C15, H3C2, H3C6, H4C11, H4C14, H4C3, H4C4, H4C5, H4C6, HACL1, HADH, HAMP, HAS2, HBA2, HCFC1, HCFC2, HCN3, HCRTR1, HDAC1, HDAC2, HDAC3, HDAC4, HDAC7, HECW1, HES1, HES5, HEXA, HEXIM1, HEY2, HFE, HIC1, HIF1A, HINFP, HINT1, HIP1R, HIPK2, HJV, HK2, HLA-A, HLA-DMB, HLA-DRB1, HLA-F, HLA-G, HLX, HMGB1, HMGCR, HMGN1, HMX3, HNF1B, HNRNPAB, HNRNPF, HOATZ, HORMAD1, HOXA11, HOXB4, HOXD11, HPGD, HPS1, HPS6, HRAS, HRG, HRURF, HS2ST1, HSD17B12, HSD17B4, HSF1, HSP90AA1, HSP90B1, HSPA1A, HSPA1B, HSPA5, HSPB6, HTD2, HTR2C, HTR3A, HTT, HUWE1, HYAL1, HYOU1, IBTK, ID1, IDH3A, IDH3B, IFI16, IFI35, IFNA10, IFNA16, IFNA2, IFNA4, IFNA7, IFNB1, IFNG, IFNW1, IFT122, IFT20, IFT57, IGF1R, IGF2BP2, IGFBP2, IGFBP6, IGFBP7, IGFBPL1, IL10, IL10RA, IL12B, IL12RB1, IL17A, IL17D, IL17F, IL18R1, IL1B, IL1R1, IL1R2, IL1RAPL1, IL2, IL20RB, IL21, IL22, IL23R, IL27RA, IL3, IL31RA, IL36B, IL36G, IL4, IL4I1, IL4R, IL5, IL6, IL6ST, IL7R, IMPA1, INAVA, ING3, ING5, INHBB, INIP, INO80C, INPP5D, INPP5E, INPP5K, INS, INSIG1, INSL3, IQGAP1, IRAG2, IRAK2, IRF1, IRF4, IRF5, IRF7, IRS1, IRS2, IRX1, ISL1, ITGA2, ITGA3, ITGA4, ITGAM, ITGAV, ITGB1, ITGB2, ITGB3, ITGB5, ITGB6, ITIH1, ITK, ITPA, ITPKC, ITPR1, JAG1, JAK2, JAK3, JHY, JTB, KANK1, KANK4, KAT2A, KAT2B, KAT5, KAT6A, KATNA1, KCNA2, KCNA5, KCNC1, KCND2, KCNE5, KCNH1, KCNIP1, KCNJ1, KCNJ2, KCNJ8, KCNJ9, KCNK1, KCNK10, KCNK13, KCNK17, KCNMB1, KCNN1, KCNS3, KCNT2, KCTD1, KCTD17, KDM1A, KDM2B, KDM3A, KDM4A, KDM4C, KDM5B, KDR, KDSR, KIAA0319, KIF11, KIF14, KIF16B, KIF18A, KIF1B, KIF21A, KIF23, KIF25, KIF2A, KIF2C, KIF5B, KIF5C, KIFAP3, KIFC1, KISS1, KLF1, KLF4, KLHL31, KLK8, KLRD1, KLRK1, KMO, KMT2A, KMT5A, KMT5C, KPNA6, KPNA7, KRAS, KRT1, KRT13, KRT17, KRT9, KRTAP19-6, KRTAP8-1, KRTAP9-1, KYAT3, LAIR1, LAMB1, LAMP2, LAMTOR1, LAMTOR5, LARS2, LATS2, LBP, LCK, LCT, LDLR, LDLRAP1, LEF1, LEFTY2, LEMD2, LEP, LEPR, LGALS1, LGALS3, LGALS7B, LGMN, LHB, LHCGR, LHFPL3, LIF, LIG1, LIG3, LILRB1, LIN28A, LIN9, LIPC, LIPE, LIPH, LMAN1, LNX1, LOXL3, LPCAT4, LPL, LRIG3, LRP5, LRP8, LRPAP1, LRRC14, LRRC26, LRRC52, LRSAM1, LSAMP, LSM1, LSM14A, LSM2, LVRN, LYN, LYPLA2, LYZ, MAD2L1, MAFA, MAG, MAGEA2B, MAGT1, MALSU1, MALT1, MAML1, MAML3, MAMSTR, MAN1C1, MANF, MAOB, MAP2, MAP2K1, MAP2K3, MAP2K5, MAP2K7, MAP3K1, MAP3K8, MAPDA, MAPK1, MAPK10, MAPK11, MAPK13, MAPK14, MAPK3, MAPK8, MAPK9, MAPKAP1, MAPRE1, MAPT, MARCKSL1, MARK1, MARK2, MAS1, MASP1, MAVS, MBLAC1, MC3R, MCL1, MCM8, MCOLN2, MCOLN3, MDH1, MDM4, ME3, MED12, MEGF8, MEN1, MEOX2, MESP1, MET, METAP1, METTL22, MFSD2A, MGAT5, MGST2, MICAL1, MICAL3, MICALL1, MICU2, MICU3, MID1, MINK1, MIS18A, MISP, MLH3, MMD, MME, MMP16, MMP3, MMP8, MN1, MNDA, MON1B, MORF4L1, MORF4L2, MPHOSPH10, MPO, MRAP, MRPL10, MRPL14, MRPL27, MRPL3, MRPL32, MRPS10, MRTO4, MSH2, MSH5, MSN, MT-CO1, MT-ND5, MT2A, MTCH1, MTCP1, MTHFR, MTLN, MTRF1L, MTURN, MTX1, MUC1, MUSK, MVB12A, MX1, MXRA8, MYB, MYC, MYH1, MYMK, MYO18B, MYO1B, MYO1E, MYO3B, MYO6, MYO7A, MYO9A, MYOCD, MYOZ1, MYRIP, MZT1, NAA10, NAA50, NAB1, NADK2, NANOG, NANOS2, NAT1, NAT8, NBN, NCALD, NCAPG, NCBP2, NCF2, NCOA3, NCOR2, NCSTN, NDRG1, NDST2, NDST3, NDUFA11, NDUFA12, NDUFA3, NDUFA9, NDUFB4, NDUFB7, NDUFS3, NDUFS4, NDUFS6, NDUFS8, NECAP1, NECTIN1, NECTIN2, NEDD4, NEDD4L, NEIL1, NEK9, NELFE, NES, NETO1, NEU1, NEURL1B, NEUROD1, NF1, NF2, NFKB1, NFKB2, NFKBIA, NFKBID, NFRKB, NGDN, NGFR, NIBAN2, NKX1-1, NKX2-5, NLGN1, NLGN2, NLRP3, NLRP5, NLRX1, NMI, NMUR2, NOCT, NOD2, NOL11, NOS1, NOS1AP, NOS2, NOS3, NOTCH1, NPC1, NPC1L1, NPEPPS, NPRL3, NPTX2, NPY2R, NQO1, NR1D1, NR1H2, NR1H4, NR3C1, NR4A1, NR4A3, NR5A1, NRG3, NRP1, NSFL1C, NSMCE2, NSUN4, NT5C1A, NT5C3B, NTN4, NUCB2, NUDC, NUDT16L1, NUP133, NUP155, NUP35, NUP42, NUP85, NUP98, NUPR1, NUS1, NVL, NXF2, OAZ1, OCRL, OCSTAMP, OGA, OGFOD1, OGFOD2, OMD, ONECUT1, OPA1, OPLAH, OPRD1, OR10A2, OR10Z1, OR11H6, OR13C3, OR13C5, OR13F1, OR1N1, OR4D2, OR52B4, OR5AK2, OR6B3, ORAI2, ORC2, ORC5, OS9, OSBPL10, OSBPL8, OTUD5, OVGP1, OXA1L, OXCT1, OXSR1, P2RX6, P2RX7, P2RY4, P2RY6, P4HA3, PABIR1, PABPC4, PACS1, PAFAH1B1, PAIP1, PAK1, PAK2, PALLD, PAM, PAN3, PAPPA2, PARD6G, PARK7, PARL, PARP4, PARVG, PATE4, PAWR, PBX1, PBXIP1, PCDH18, PCK1, PCNA, PCNT, PCSK1, PCSK9, PCYT1B, PDCD10, PDE4B, PDE6H, PDE8B, PDGFA, PDGFRB, PDLIM3, PDLIM7, PDPK1, PDSS1, PDX1, PDXP, PEA15, PEAR1, PECR, PELO, PER2, PER3, PEX11A, PFKM, PGAM1, PGC, PGF, PGK1, PGK2, PGR, PGRMC2, PHB2, PHF20, PHF8, PHGDH, PHOX2A, PIAS3, PIAS4, PIBF1, PICALM, PIGU, PIH1D2, PIK3C2G, PIK3CA, PIK3CB, PIK3CD, PIK3CG, PIK3R1, PIK3R2, PIM2, PINK1, PIP5K1C, PITPNB, PITPNM1, PITX3, PLA2G10, PLA2G3, PLA2G4E, PLA2G4F, PLA2G7, PLCB3, PLCG1, PLCG2, PLCL2, PLD1, PLD6, PLEK, PLEK2, PLEKHA3, PLEKHG4, PLGLB1, PLIN5, PLK1, PLK4, PLK5, PLP1, PLPP4, PLS1, PLSCR2, PLXNB2, PMP22, PNKP, PNPLA2, PNPLA8, POGLUT2, POGZ, POLE2, POLH, POLR1H, POLR2H, POLR2K, POLR2M, POMC, POMT1, POPDC1, POSTN, POU3F2, POU4F2, PPARA, PPARD, PPFIA3, PPIB, PPID, PPL, PPM1D, PPME1, PPP1CB, PPP1R15B, PPP1R16B, PPP1R18, PPP1R3D, PPP1R3E, PPP2CA, PPP2R1A, PPP3CC, PPP4R2, PPP5C, PPT1, PRAP1, PRDM1, PRDM14, PRDM5, PRDM9, PRDX3, PRELP, PREX1, PRF1, PRIM2, PRKAA1, PRKAA2, PRKAG2, PRKAG3, PRKAR1A, PRKAR1B, PRKCA, PRKCD, PRKCG, PRKCI, PRKCQ, PRKCZ, PRKD2, PRKDC, PRKN, PRLH, PRMT2, PRMT5, PRMT7, PROCR, PROM2, PROP1, PROX1, PRPF40A, PRPF6, PRPH, PRRC2C, PRRX1, PRSS56, PSAPL1, PSCA, PSMA3, PSMA7, PSMB10, PSMB3, PSMB4, PSMB7, PSMB8, PSMB9, PSMC2, PSMC3, PSMD1, PSMD10, PSMD14, PSMD2, PSMD3, PSMD8, PSME3, PSMG2, PSPN, PSRC1, PTGER4, PTGFR, PTGIR, PTGIS, PTGS1, PTK2B, PTK7, PTPN11, PTPN14, PTPN2, PTPN22, PTPN23, PTPN4, PTPRC, PTPRN, PTPRN2, PTPRS, PTPRT, PUF60, PWWP2B, PXDN, PYCARD, PYGO2, QPRT, RAB10, RAB11B, RAB11FIP5, RAB18, RAB1A, RAB23, RAB7A, RAB8A, RAB9A, RABIF, RABL3, RAC1, RAC2, RAC3, RAD51C, RAD54B, RAF1, RAG1, RALB, RAN, RANBP2, RAP1A, RAPGEF3, RARA, RARS1, RASA3, RAVER1, RB1, RBBP4, RBBP5, RBBP7, RBM10, RBM11, RBM24, RBMY1A1, RBMY1B, RBP4, RBPJ, RC3H2, RECQL4, REL, RELA, RELL2, RETREG1, REV1, RFC3, RFNG, RGCC, RGN, RGPD6, RGS1, RGS2, RGS20, RGS4, RHBDF2, RHEB, RHOA, RHOQ, RHOT1, RIC1, RIMS3, RING1, RLBP1, RNASE2, RNASE8, RNASEK, RNF113A, RNF139, RNF146, RNF167, RNF19A, RNF207, RNF212, RNF215, RNF6, RNF7, RNF8, RNFT2, ROBO1, ROCK1, RPA1, RPH3A, RPL12, RPL13, RPL29, RPL30, RPL4, RPL9, RPLP2, RPN1, RPRD1A, RPS15A, RPS19BP1, RPS2, RPS25, RPS27A, RPS3, RPS6, RPS6KA2, RPS9, RPSA, RRS1, RSKR, RTF1, RTN2, RUVBL1, RUVBL2, RXRA, RXRG, RYR2, S100A10, S100A11, S100A14, S100A7, S1PR3, SALL4, SAMHD1, SAXO2, SCAMP5, SCIN, SCN10A, SCN1A, SCN1B, SCN4B, SCNN1D, SCP2, SCT, SDC4, SDE2, SDF2L1, SDF4, SDHAF4, SDHD, SEC14L1, SEC23B, SEL1L, SELENON, SEM1, SEMA3G, SEMA4D, SEMA5A, SEPTIN7, SERPINA1, SERPINA12, SERPINB1, SERPINB13, SERPINB2, SERPINB3, SERPINB9, SERPINE1, SERPINF2, SESTD1, SET, SEZ6, SFRP1, SFRP2, SFTPA2, SFXN3, SGF29, SGMS2, SGTA, SH3PXD2A, SHANK3, SHH, SHISA6, SHMT1, SHOC1, SHOX2, SHTN1, SIDT2, SIK1, SIM1, SIPA1L3, SIRPA, SIRT1, SIRT2, SIRT3, SIRT6, SIX1, SIX2, SIX5, SKIC8, SKIL, SLAIN1, SLAMF1, SLC10A2, SLC16A1, SLC16A14, SLC17A3, SLC17A6, SLC17A8, SLC1A1, SLC1A2, SLC22A7, SLC24A4, SLC24A5, SLC25A1, SLC25A12, SLC25A25, SLC25A28, SLC25A29, SLC25A4, SLC26A1, SLC26A6, SLC27A3, SLC27A4, SLC29A2, SLC2A1, SLC2A2, SLC2A4, SLC30A8, SLC32A1, SLC34A1, SLC35D2, SLC35E2B, SLC36A3, SLC38A2, SLC38A9, SLC39A10, SLC39A12, SLC39A5, SLC39A8, SLC41A1, SLC43A2, SLC43A3, SLC45A2, SLC46A2, SLC4A10, SLC4A3, SLC4A4, SLC4A7, SLC52A1, SLC66A1, SLC6A18, SLC6A19, SLC6A6, SLC6A9, SLC7A11, SLC7A5, SLC8A1, SLCO4A1, SLIT2, SLITRK1, SLITRK3, SLITRK5, SMAD3, SMAD4, SMAD7, SMARCA5, SMARCAD1, SMARCC1, SMARCC2, SMC1A, SMO, SMOX, SMPD1, SMPD4, SMR3A, SMTNL2, SMURF1, SMURF2, SMYD3, SNAI2, SNCA, SNF8, SNORC, SNRPD2, SNRPF, SNRPG, SNX31, SNX4, SOCS2, SOCS5, SOD1, SORCS1, SORCS3, SORL1, SOS2, SOX10, SOX18, SOX9, SPACA3, SPAG17, SPAG5, SPAG8, SPAM1, SPATA2, SPEF1, SPG11, SPI1, SPIDR, SPINK5, SPINT2, SPNS2, SPP1, SPRED3, SPRR2E, SPRY4, SPTBN5, SPTLC1, SPTLC3, SQSTM1, SRI, SRM, SRSF11, SRSF2, SRSF7, SRSF8, SSH1, SSNA1, ST3GAL1, ST3GAL4, STAP1, STAT1, STAT5B, STAU2, STEAP2, STK24, STK36, STK38, STK39, STMN1, STMN2, STN1, STOML2, STRAP, STX1A, STX2, STX4, STXBP5L, STXBP6, SULF1, SULF2, SULT1A1, SULT1A4, SUN5, SUSD4, SVIL, SYCE3, SYNJ2, SYT4, SYT5, TACO1, TACR1, TADA2A, TADA3, TAF1, TAF11, TAF12, TAF13, TAPT1, TARBP1, TARDBP, TARS1, TAS1R2, TBC1D10B, TBC1D12, TBC1D20, TBC1D24, TBP, TBX1, TBX18, TBX19, TBX20, TBX6, TBXT, TCEA3, TCF3, TCP1, TDRD1, TDRD12, TDRD9, TEK, TENM2, TENT2, TENT4B, TENT5B, TERF2, TERF2IP, TERT, TF, TFAP2A, TFDP1, TFPT, TFR2, TGFB2, TGFB3, TGFBR2, THRB, TIA1, TIAM1, TIGAR, TIMM44, TIPARP, TIPE3, TIPIN, TLE5, TLR2, TLR4, TLX2, TMBIM1, TMED10, TMED5, TMEM106A, TMEM223, TMEM230, TMEM37, TMEM63A, TMEM9, TMPRSS6, TMSB15B, TMTC3, TNF, TNFAIP3, TNFRSF19, TNFRSF1B, TNFRSF21, TNFSF11, TNFSF4, TNKS2, TNP2, TNPO3, TNS1, TOB2, TOMM34, TOMM7, TOP2A, TP53, TP53INP2, TPRN, TRADD, TRAF1, TRAF2, TRAF3, TRAF3IP2, TRAF4, TRAF6, TRAM2, TRAPPC10, TRAPPC8, TREM2, TRERF1, TREX1, TREX2, TRHDE, TRIAP1, TRIM21, TRIM25, TRIM26, TRIM34, TRIM46, TRIM51G, TRIM6, TRIM71, TRIP13, TRMT10A, TRPC6, TRPV4, TRPV6, TSC1, TSC2, TSPAN14, TSPO, TSPY4, TSR2, TTBK2, TTC12, TTC5, TTC8, TTN, TUBA1A, TUBA3D, TUBA3E, TUBA4B, TUBA8, TUBB, TUBB1, TUBB3, TUBG1, TULP3, TWNK, TWSG1, TXNIP, TYRO3, TYRP1, TYSND1, TYW3, TYW5, UBA52, UBB, UBD, UBE2A, UBE2E2, UBE2W, UBE3A, UBE3D, UBL5, UBQLN1, UBQLN2, UBQLN3, UBXN7, UCHL5, UCN, UCN3, UEVLD, UFL1, UGP2, UGT1A8, ULBP2, ULK1, UMOD, UNC119, UNC13A, UQCRFS1, URB2, USF1, USH1G, USP16, USP17L4, USP18, USP46, USP9X, VAMP7, VAV2, VAX1, VCL, VCPIP1, VDAC1, VIP, VPS33A, VPS37B, VPS4A, VPS4B, VPS52, VSTM2L, VTI1A, VWC2, WBP11, WDFY2, WDPCP, WDR46, WDR77, WFIKKN2, WFS1, WIF1, WLS, WNT2, WNT3A, WNT5A, WNT7A, WWC1, WWP2, XBP1, XDH, XKR5, XPA, XPC, XPO1, XRCC2, YAP1, YBEY, YBX3, YEATS4, YES1, YKT6, YME1L1, YTHDF2, YWHAB, YWHAG, YY1, ZBP1, ZBTB1, ZBTB12, ZBTB18, ZBTB6, ZC3H10, ZC3H12A, ZDHHC14, ZDHHC15, ZDHHC2, ZDHHC20, ZFP36L1, ZFPM1, ZFPM2, ZFYVE26, ZIC3, ZMAT2, ZMIZ1, ZNF16, ZNF304, ZNF467, ZNF536, ZNF540, ZNF554, ZNF585A, ZNF622, ZNF675, ZNFX1, ZNRF2, ZP1, ZPBP, ZRANB1
